Paper: PMC12344523
Source: Rummagene, which extracts columns of genes from supplementary tables. Genes are given as human symbols even where the study used another organism, and not in the table's order.

Column: Table5.xlsx-pDC_Top200-gene
Genes (172): ADAMTS6 DOCK10 CA14 IFT43 PKN1 GPR17 EHD1 MGAT4A ZFC3H1 HPF1 WNT11 ZNF836 OGFR ZC3H10 EVA1B CD58 LMX1B ARHGDIB ILDR2 BGN SPRED2 HES3 MICA CDK17 C1orf21 TACC3 SOX8 ABCG1 EPC1 DNMT1 RASA3 ZFYVE28 MEF2C H2AC12 PNKD ZNF692 HPDL MPI ACVR2A HVCN1 TCP10L SLC9A2 CAMSAP2 OGT PRRC2C AJUBA NPRL3 SLC35A1 SPATA13 SMIM10 DDX23 HOMER3 RRAS2 TMEM95 DUSP10 TLK2 SKI MAP4K1 CHRNB3 WASF2 APBB1IP SYNGR1 REV3L CCDC187 ASRGL1 SMYD1 FAM187B TEX44 CTDSP2 ST3GAL6 LMTK1 P2RY14 RBM43 USP24 NFIX SYK PHF10 SOX4 TLE4 ADSL SERPINB1 TMEM127 CDC42BPA MGP DNAAF5 FAM171A2 RAB7A SNX18 UST UBAC2 ZNF407 WNT6 CHRNA2 PHF20 ATXN7L3 CHFR KRT2 POMGNT2 AKAP7 BEST2 ABHD14A-ACY1 ZBED8L ZFAND3 STAC3 CDC42EP3 CFL1 PPP1R15A SPEF1 CACUL1 SAXO2 FHL2 ZNF205 SMAD2 ADGRB2 TMCC3 NFKBIA TNFSF13 ATN1 KIAA1614 IFNA14 ADAM22 INPP5F SLC10A3 NNMT SACK1G SYNE3 KIF21A GEMIN7 OPA1 VPS33B STAT3 IGF1R LRP6 KBTBD11 DYM LRCH3 HDAC4 GDPD1 C2orf72 ARID1B MXI1 ITGA6 RIOX1 NLRP7 LPIN2 OASL FAM174C SLC12A3 RCSD1 MAST2 CAPN13 ROBO3 ENTPD4 PLXNA3 NDUFAF5 FYN FLI1 ZNF705A HDAC3 TMTC2 TXN2 EPS8L1 SEPTIN9 KIF1B ALCAM STK10 INF2 NFKBID ARHGEF1 UBXN1 NOP10 KIF13B

Column: Table5.xlsx-pDC_NOTCH-gene
Genes (45): RPS15A JAG1 HEY1 DLL3 HEYL RPS4X ETS1 EGR1 NOTCH4 RPS23 DLL4 RPS5 RBPJ PABPC1 SPI1 RPS2 ELK3 EEF1A1 RPS21 ELK4 RPS11 UBC RPS19 CAMKMT EIF3A NOTCH3 EGR3 EP300 DLL1 APH1A EIF3H NOTCH1 MAML2 RPS6 EEF2 EIF4A1 ELK1 EGR4 MAML1 RPS27 CREB1 RPS27A ETS2 EIF4H FLI1

Column: Table5.xlsx-cDC1_Top200-gene
Genes (155): FER1L5 FTO AFF2 SPINK2 RUFY3 CD300E CAMK1D PPM1L KIF13A TMEM260 PHLPP2 ESR1 CREB5 PSD3 WASF3 TENT5A PKP2 STON1-GTF2A1L PLEK PADI2 COLEC12 NCOR2 ZFHX3 B4GALT2 SCFD2 CCDC12 TENT5C SMARCC1 ATG10 CARS2 SUB1 VSTM4 VDR TPCN2 LRBA ANXA2 PDE4B SNX13 PHLPP1 CD226 OSTF1 RYR3 SCARA5 APBB2 IPO11 LMTK2 TMEM201 TMEM247 HIVEP2 SCYL3 TENM4 SLC26A5 PRKD3 LY6L IQGAP2 FRMD4B WAPL SULF2 DNER SEMA5B ZC3H12C GTF3C6 WDR41 NDUFB5 SMG6 NMT1 MAP3K7 RPTOR LMCD1 HSDL2 TKT STK24 ECE1 NDRG2 KRT36 EZH1 SPECC1 CNKSR3 DHRSX LGMN NR4A3 SLC25A25 PRSS3 PALLD SLC9A7 RSPO4 ECT2L SLC38A9 AGO1 PPIF PIK3AP1 INIP KAT6B SLC4A4 CABIN1 CYP2U1 BICC1 ST7 SERTAD2 CMKLR1 BCAR3 BNIP3L TMIGD3 SLFN11 P2RY8 RBBP7 FLVCR1 PACS2 UAP1 SEC24D NPAS2 TRIB2 NTM TMEM8B PMAIP1 IL10 CCDC81 TGM6 GPD1L TACSTD2 KDM4C CASP9 SH3KBP1 GREM1 PHTF1 ZMIZ1 FRMD4A EPHA6 LPCAT2 CD59 ARMC2 PSMB1 DOK2 QPCT UBE2E2 NUS1 TTC6 PTPRG PIEZO2 ACER3 CYRIA ENAH RCC2 DNAJC9 NLK C17orf67 ADAM2 LSP1 DTNBP1 TM4SF5 CEP78 C5orf58 SPIRE2 ALPP ITPK1

Column: Table5.xlsx-cDC1_NOTCH-gene
Genes (53): DLL3 EIF4A1 RPS8 RPS11 CREB1 RPS5 EGR2 CAMKMT ETS1 NOTCH4 EGR1 RPS15A RPSA RBPJ RPS19 HES5 HEY1 DLL1 RPS27 EEF1A1 SPI1 EIF3L RPS6 JAG1 DLL4 HEY2 HES1 ELK1 NOTCH1 RPS21 APH1A PABPC1 ERG UBC NOTCH3 EP300 EGR4 EIF3H RPS27A MAML1 RPS4X ELK4 EIF4H RPS24 MAML2 ELK3 EGR3 EIF3A RPS2 EEF2 RPS17 FLI1 ETS2

Column: Table5.xlsx-Motifs_cDC1-motif_name; Table5.xlsx-Motifs_pDC-motif_name
Genes (559): EGR2 SP9 TEAD2 RFX2 FOSL2 HOXA10 RORA ZIC5 ATF3 PITX1 POU5F1B SMAD3 DUXA KLF15 MYCN NKX6-2 IRF9 FOXO6 HOXB3 ZNF75D ZBED1 E2F8 FOXI1 PBX1 CTCF PAX1 KLF6 GATA4 MLXIPL USF2 TFCP2 NFIA PAX5 TBX21 ZNF410 FOXP2 FOXK1 NEUROD2 VAX2 HOXD11 NFYA HOXD9 ELK3 ARGFX FERD3L SCRT1 FOXA1 NR6A1 SP2 POU6F1 ZFP57 PRRX1 BACH2 MEIS3 GBX1 GSC PHOX2A TBXT RAX YY2 HSF1 GATA1 MAX HOXA1 VAX1 ZBTB7C ISX DUX4 HOXA2 NFE2L1 ZNF140 RAX2 VDR ZNF135 GSC2 MNT PBX3 BARX1 HOXB6 ZNF282 HIC2 DBP PAX6 CTCFL PLAGL2 NR1D1 ZBTB18 TFAP4 ISL2 EVX1 STAT1 PRRX2 TCF7 TWIST1 MAF HOXC12 HLTF ATF4 ZNF384 HES5 SMAD5 THRB NR1D2 BHLHE22 ETV6 HMBOX1 RUNX1 HOXC4 CDX1 KLF4 BHLHE23 MAFK HOXB5 CUX2 EGR4 BATF3 DMRT3 TEF KLF14 GSX2 NR5A1 ZNF143 ATF2 E2F2 NFYC ESR1 ZIC4 NFAT5 TEAD1 BACH1 HEY2 HOXD4 HEY1 GRHL2 IRF5 JUND TFEB NFATC2 PKNOX1 POU3F3 GCM1 SOX2 ALX3 EHF PDX1 HOXA13 TFAP2B TGIF2 OSR1 FIGLA NR4A1 NEUROG2 ELK1 ZBTB7A POU3F2 ETS1 TFDP1 ZNF24 LHX1 NRL POU3F1 TBX4 ESR2 FOXC1 MYBL2 NR1I2 CENPB EOMES RFX4 RXRG MYF6 PRDM4 NKX6-1 DRGX HSF4 MSX2 PBX2 E2F1 HOXA5 CDX2 ZEB1 MYF5 POU5F1 HES7 BCL6 FEV POU4F3 MYOG MSX1 NKX2-8 HNF1B E2F7 TP63 SREBF1 ESX1 JUN CREB1 POU3F4 PAX4 RFX3 ERF HSF2 USF1 MYB RBPJ HOXB13 NRF1 HOXB7 POU4F2 CUX1 RELA ATF7 ZNF682 MYOD1 NR4A2 EBF3 ZNF341 DLX5 MEF2D NFYB E2F4 HOXB9 VSX2 ETV3 SOX4 TEAD3 ELF5 TCF4 SOX10 IRF3 GLIS1 EGR1 ETV2 HAND2 HOXC13 LMX1B BHLHE41 ARNT2 LHX9 KLF9 LMX1A GFI1 CREM EVX2 HOXA9 ZNF354C BHLHE40 GATA2 ETV1 ZKSCAN5 HOXB8 FOXO4 CEBPD NFIX MEF2A KLF10 UNCX PROX1 FOXC2 LEF1 RORB ESRRB ZBTB32 TCF7L1 GBX2 GABPA ZNF740 SPIC TP73 LBX1 FOXO3 MEIS1 TBX20 SP3 YY1 TFAP2C HOXD8 VEZF1 ZSCAN4 MSANTD3 GLIS2 HOXD13 E2F6 NR2C2 IRF8 ZNF460 MAFA SOX13 LIN54 FLI1 RELB SOX9 MIXL1 ELF2 HNF1A ZBTB12 ETS2 ZNF16 NOTO NKX6-3 BARHL2 ZNF652 FOXN3 HOXD3 ZNF317 GSX1 GCM2 CEBPG NFATC4 SP1 HNF4G CEBPB POU2F2 NR3C1 NKX2-5 FOXA3 E2F3 HESX1 ZNF148 SIX1 SOHLH2 MYC CEBPA GLIS3 SRY PAX3 ZKSCAN1 PAX7 SIX2 GRHL1 OVOL2 NFIC MSGN1 MEF2C DLX6 TLX2 POU4F1 PPARD OSR2 PROP1 SP8 IRF2 FOS TBX5 RXRB GMEB2 RORC PPARG TP53 POU2F1 IRF7 HINFP THAP11 POU1F1 SREBF2 NR2C1 NR1I3 NFATC1 BATF ZNF263 GATA3 OLIG3 OTX2 ONECUT1 NFKB1 TBX3 RFX5 FOXP3 NKX2-2 MSC OLIG2 EN1 DMRTC2 MXI1 REL FOXP1 KLF3 TBX15 PLAG1 LHX2 ATF6 TGIF2LX MEIS2 HES6 PKNOX2 OVOL1 CREB3L1 FOXA2 SOX14 POU6F2 HOXB4 NR2F2 HOXD10 STAT3 TCF3 IKZF1 TBP FOXD2 ZNF274 SNAI2 TFAP2A EBF1 SPI1 FOSL1 TBX1 MNX1 TCFL5 NEUROD1 SCRT2 TBR1 CREB3L4 HOXC8 TGIF1 REST ETV4 SP4 RHOXF1 LBX2 DMRTA2 MEOX1 ONECUT2 FOXD1 CLOCK ATOH7 SPIB NFE2 GATA6 HOXC9 ZBTB26 NKX2-3 HOXA4 ZNF449 IRF1 FOXL1 RUNX3 TFE3 BCL6B ZBTB14 ELK4 HES1 ELF1 FOXF2 KLF13 HOXB2 JUNB MEOX2 BARX2 LHX6 NFIL3 MTF1 SOX12 PAX9 DPRX OLIG1 IRF6 ZBTB6 EMX1 TEAD4 FOXB1 RFX7 ZIC3 GLI2 HNF4A CREB3 ZNF528 PITX2 SOX8 SNAI3 KLF16 NHLH1 MITF FOXK2 ZNF136 TBX18 TFAP2E MAFG BARHL1 ZBTB7B ERG PHOX2B EN2 RUNX2 TGIF2LY TBX19 NFATC3 FOXG1 NEUROG1 GATA5 MAZ ASCL1 HES2 PRDM1 TBX6 MGA SPDEF FOXE1 RREB1 KLF17 VSX1 XBP1 SRF HLF ZNF382 HOXC10 MYBL1 JDP2 KLF2 INSM1 TBX2 SOX18 HOXA6 ELF3 MAFF GLI3 BSX ZFP42 HIF1A THAP1 HOXD12 IRF4 FOXH1 TCF7L2 SNAI1 VENTX EGR3 KLF11 EMX2 OTX1 CEBPE LHX5 KLF5 TFEC ZSCAN29 MEF2B CDX4 MLX ETV5 NR3C2 HOXA7 NFIB POU2F3 ONECUT3 PITX3 ESRRA HOXC11 RARA SOX21 RFX1 NR2F1 NHLH2 MZF1 ZNF684 SHOX ELF4 NFKB2 SOX15 ZIC1 NR1H4 ZBTB33
